Paper: PMC12645280
Source: Rummagene, which extracts columns of genes from supplementary tables. Genes are given as human symbols even where the study used another organism, and not in the table's order.

Column: RA-015-D5RA05824D.nxml-Table_1-Compounds; RA-015-D5RA05824D.nxml-Table_2-Compounds; RA-015-D5RA05824D.nxml-Table_3-Compounds; RA-015-D5RA05824D.nxml-Table_5-Compounds
Genes (5): JMJD6, PSD, PSD2, PSD3, PSD4
